Paper: PMC6625229
Gene lists read by software from the paper's tables and supplementary files (Rummagene). Names were converted to human gene symbols, whatever the organism studied; row order is not kept.

Column: fncel-13-00294.nxml--Gene
Caption: M1662 and gene expression (qRT-PCR) for MC related chemoattractant SCF and angiogenic marker VEGFA (**Table 2**)  Gene assaysPAR2 (F2RL1)SCF (KITLG)VEGFANGFIL-1BIL-6MMP3MMP13
Genes (5): IL6, MMP13, MMP3, NGF, VEGFA
